Paper: PMC9133128
Source: Rummagene, which extracts columns of genes from supplementary tables. Genes are given as human symbols even where the study used another organism, and not in the table's order.

Column: v1.xml-Table_3-Gene_Symbol
Genes (7): ACAN ACTA2 COL1A1 COL3A1 COL6A1 COMP GAPDH
